Source: Rummagene, which extracts columns of genes from supplementary tables. Genes are given as human symbols even where the study used another organism, and not in the table's order.

Genes (8): TNF, IL10, HAVCR1, TBX21, IL18, IL6, GATA3, ICAM1
Column: cimb-44-00383.nxml--Unnamed_0
Caption: serum IFN-γ level tended to be increased compared to the LPS-treated group (Figure 6). **Table 3**  Renal mRNA expression of cytokines, chemokines, KIM-1, Th cell subset transcription factors, and leukocyte adhesion molecules by real-time PCRCytokinesIFN-γTNFIL-6IL-10IL-12p40IL-18ChemokinesCCL2/MCP-1KIM-1Th cell subset transcription factorsT-betGATA3Leukocyte adhesion moleculeICAM-1

Paper: PMC9688841
